Paper: PMC2893243
Gene lists read by software from the paper's tables and supplementary files (Rummagene). Names were converted to human gene symbols, whatever the organism studied; row order is not kept.

Column: v1.xml-TABLE_2-Gene
Genes (14): UBE2N ATAD5 MAD2L2 RPL13 REV1 SHPRH UBOX5 MUS81 UBE2V2 NFATC2IP ATRX REV3L POT1 RAD17
